Paper: PMC11420652
Source: Rummagene, which extracts columns of genes from supplementary tables. Genes are given as human symbols even where the study used another organism, and not in the table's order.

Column: research.0475.nxml-Table_2-Marker; research.0475.nxml-Table_3-Diagnostic_method; research.0475.nxml-Table_5-Marker; research.0475.f1.docx-0-Table_S1_Detection_of_methylated_products_of_candidate_genes_in_case_and_control_groups_within_the_training_set_stratified_by_gender; research.0475.f1.docx-3-Table_S4_Comparison_of_sensitivity_for_various_detection_methods_across_different_sample_types_from_early-stage_NPC
Genes (6): SERPINB9, IMPA2, ITPKB, ITGA4, AMIGO2, VAV3
